Paper: PMC12077478
Gene lists read by software from the paper's tables and supplementary files (Rummagene). Names were converted to human gene symbols, whatever the organism studied; row order is not kept.

Column: KCBT_26_2501345.nxml-Table_3-Gene_symbol
Genes (33): MAP3K8, UCP2, FOXO3, VEGFA, GATA3, THRA, EPHX1, FTO, TNF, CYP2E1, GSTM1, MAP2K4, PON2, DIO3, PIK3CA, THRB, GSTP1, ADIPOQ, TP53, ERBB2, PON1, IL6, BCL2, LEP, EGFR, LEPR, E2F1, PDK1, IRS1, PTEN, ADRB2, IGF1, AKT1
